Paper: PMC8650955 (part 4 of 4)
Gene lists read by software from the paper's tables and supplementary files (Rummagene). Names were converted to human gene symbols, whatever the organism studied; row order is not kept.

Column: 41556_2021_796_MOESM2_ESM.xlsx-Supp_Table_6-Unnamed_7
Genes (427): A2M, ABAT, ABCA8, ACP3, ACP5, ADA2, ADAMTS5, ADAMTS6, ADAMTS8, ADAP2, ADARB1, ADCY10, ADCY8, ADGRF3, ADH1A, ADPRHL1, AGBL2, AGT, AK4, AKAP6, AKR1B10, AKR1C1, AKR1C2, ALOXE3, AMH, AMIGO2, ANKRD1, ANKRD29, ANO3, ANOS1, AREG, ARHGEF16, ARMH1, ASPNAT, ATP1A2, ATP6V0A4, ATRNL1, B3GALT1, BEST3, BFSP1, BHLHA15, BHMT2, BIRC3, BLNK, BSN, C11orf96, C16orf89, C1QTNF3, C2orf66, CABCOCO1, CADM1, CADPS, CALCRL, CARD14, CASZ1, CATSPER1, CCDC102B, CCDC154, CCDC68, CCK, CCN4, CCND2, CD163L1, CD200, CD22, CD36, CD93, CDC50B, CDK15, CDKL2, CDKL3, CDNF, CDON, CEMIP, CERS1, CES3, CFAP263, CGREF1, CHI3L1, CHST1, CIDEA, CIMAP3, CLDN4, CLIC2, CLMN, CLSTN2, COL14A1, COL3A1, COL4A6, COL5A3, COLEC10, COMP, CPA4, CPXM1, CRABP2, CRACD, CRB1, CREG2, CRIM1, CRKL, CRLF1, CRYBG1, CRYM, CXADR, CXCL1, CXCL3, CXCL5, CXCL6, CXCL8, CXXC4, CYP26B1, CYP3A5, CYP3A7, DAPK1, DAPK2, DCAF4L1, DDX43, DEPP1, DLL1, DNAJC12, DNAJC5B, DNER, DUSP26, EBF4, EBI3, EDN1, EFHC2, EGLN3, ENKUR, ENPP2, EPB41L4B, EPCAM, ERBB4, FAAH, FAM131C, FAM180A, FBLN5, FGL2, FIBCD1, FOXO3, FOXP2, FOXQ1, FSIP2, FZD3, FZD6, GABRE, GAL, GALNT15, GARIN1B, GDF5, GDF6, GDPD3, GFRA1, GGACT, GGT5, GIPC2, GJD4, GMNC, GNG4, GOLGA6L9, GOLGA8M, GPR137C, GPR35, GPR63, GRB14, GREB1, GRIA4, GRID1, GRIN2C, GRPR, GUCA1A, H2AC11, H2AC25, H2BC15, H2BC5, H4C16, HAAO, HBEGF, HBQ1, HERC5, HES7, HGF, HHIP, HMOX1, HOPX, HOXA11, HPX, HSD11B1, HTR1D, HYAL1, HYAL3, IFI44L, IGF2, IGFN1, IL12RB2, IL13RA2, IL16, IL17RD, IL20RB, IL21R, IL31RA, IL33, INHBB, INMT, INPP5J, INSC, IRF6, ISLR, ITGA7, ITGA9, JAK3, KATNAL2, KCNF1, KCNH1, KCNJ2, KCNN2, KCNN4, KCNU1, KCTD16, KCTD4, KCTD8, KIAA1671, KIAA1755, KIF5C, KISS1, KLHDC7B, KLHL4, KRT33B, KRT7, KRT80, KYNU, L1CAM, LAPTM5, LCE2A, LCNL1, LDHD, LFNG, LGALS9, LIPC, LIPG, LIPH, LRRC15, LRRC43, LRRN4CL, LSP1, LSR, MAP2K6, MCOLN3, MDFI, MEDAG, MEI1, MEI4, MEOX1, MERTK, MEST, MFAP5, MGP, MMP11, MMP3, MPO, MPP2, MSLN, MTSS1, MYBL1, MYCBPAP, MYO15B, MYOZ2, NAT16, NCEH1, NFAM1, NFIB, NKAPL, NKPD1, NLRP10, NPIPB2, NPPB, NPR3, NPTX1, NR0B1, NR4A2, NR4A3, NRK, NSUN7, NTRK3, NUDT10, NXF3, NXPE1, OAS1, OAS2, OASL, OLFM2, OLR1, OMG, OR51E2, OSTN, OTUB2, OTULINL, OXTR, PADI1, PAK3, PALMD, PARD6B, PARP15, PATL2, PCDHGC4, PCSK9, PDK3, PDZD4, PHF24, PHLDB2, PHYHIP, PIK3R3, PKD1L1, PLCXD2, PLGLB2, PLN, PLXNA2, POU3F2, PPARG, PPP1R14C, PROX1, PRR5L, PRXL2A, PSG1, PTBP3, PTGDR2, PTGDS, QPRT, RAB39B, RAPGEF4, RASGRP1, RASL12, REPS2, RGS11, RGS16, RHCE, RMND5A, RRAGD, RSPO3, RTL3, RXFP1, S100A1, SAXO4, SCN4B, SCN7A, SERF1A, SERPINF2, SERPINI1, SERTAD4, SESN1, SGCD, SH2D4A, SHC2, SIGLEC15, SLC12A8, SLC13A3, SLC14A1, SLC16A14, SLC16A6, SLC16A8, SLC1A1, SLC30A3, SLC35F1, SLC39A10, SLC43A2, SLC52A1, SLC6A15, SLC6A6, SLC7A5, SLC8A3, SLCO2B1, SMIM1, SMIM13, SNORC, SORBS1, SORL1, SOX8, SPMAP2L, SRPK3, SRRM3, SSC4D, ST6GALNAC2, ST6GALNAC5, ST8SIA1, ST8SIA5, STON1, SULT1C4, SULT4A1, SUSD4, TACR1, TAP2, TCF7, TDO2, TFEC, TGFBR3L, THEMIS2, TIMP4, TLR7, TMEM100, TMEM156, TMEM178B, TMEM273, TMEM59L, TNC, TNFAIP6, TSGA10, TSPAN1, TTC39A, TTYH1, TUBA4A, TXLNB, TYRP1, UGCG, UHMK1, UNC5C, VLDLR, VSTM2L, WAS, WFIKKN2, WNT2, ZBTB32, ZDHHC11, ZNF185, ZNF438, ZNF560, ZNF711, ZNF843

Column: 41556_2021_796_MOESM2_ESM.xlsx-Supp_Table_6-Unnamed_8
Genes (433): A2M, ABAT, ABCA8, ACP3, ACP5, ADA2, ADAMTS5, ADAMTS6, ADAMTS8, ADAP2, ADARB1, ADCY10, ADCY8, ADGRF3, ADH1A, ADPRHL1, AGBL2, AGT, AK4, AKAP6, AKR1B10, AKR1C1, AKR1C2, ALOXE3, AMH, AMIGO2, ANKRD1, ANKRD29, ANO3, ANOS1, AREG, ARHGEF16, ARMH1, ASPNAT, ATP1A2, ATP6V0A4, ATRNL1, B3GALT1, BEST3, BFSP1, BHLHA15, BHMT2, BIRC3, BLNK, BSN, C11orf96, C16orf89, C1QTNF3, C2orf66, CABCOCO1, CADM1, CADPS, CALCRL, CARD14, CASZ1, CATSPER1, CCDC102B, CCDC154, CCDC68, CCK, CCL5, CCN4, CCND2, CD163L1, CD200, CD22, CD36, CD93, CDC50B, CDK15, CDKL2, CDKL3, CDNF, CDON, CEMIP, CERS1, CES3, CFAP263, CGREF1, CHI3L1, CHST1, CIDEA, CIMAP3, CLDN4, CLIC2, CLMN, CLSTN2, COL14A1, COL3A1, COL4A6, COL5A3, COLEC10, COMP, CPA4, CPXM1, CRABP2, CRACD, CRB1, CREG2, CRIM1, CRKL, CRLF1, CRYM, CTAGE8, CXADR, CXCL1, CXCL3, CXCL5, CXCL6, CXCL8, CXXC4, CYP26B1, CYP3A5, CYP3A7, DAPK1, DAPK2, DCAF4L1, DDX43, DEPP1, DLL1, DNAJC12, DNAJC5B, DNER, DUSP26, EBF4, EBI3, EDN1, EFHC2, EGLN3, ENKUR, ENPP2, EPB41L4B, EPCAM, ERBB4, FAAH, FAM131C, FAM180A, FBLN5, FGL2, FIBCD1, FOXO3, FOXP2, FOXQ1, FSIP2, FZD3, FZD6, GABRE, GAL, GALNT15, GARIN1B, GDF5, GDF6, GDPD3, GFRA1, GGACT, GGT5, GIPC2, GJD4, GMNC, GNG4, GOLGA6L9, GOLGA8M, GPHRB, GPR137C, GPR35, GPR63, GRB14, GREB1, GRIA4, GRID1, GRIN2C, GRPR, GUCA1A, H2AC11, H2AC25, H2AC8, H2BC15, H2BC5, H3C10, H4C16, H4C5, HAAO, HBEGF, HBQ1, HERC5, HES7, HGF, HHIP, HMOX1, HOPX, HOXA11, HPX, HSD11B1, HTR1D, HYAL1, HYAL3, IFI44L, IGF2, IGFN1, IL12RB2, IL13RA2, IL16, IL17RD, IL20RB, IL21R, IL31RA, IL33, INHBB, INMT, INPP5J, INSC, IRF6, ISLR, ITGA7, ITGA9, JAK3, KATNAL2, KCNF1, KCNH1, KCNJ2, KCNN2, KCNN4, KCNU1, KCTD16, KCTD4, KCTD8, KIAA1671, KIAA1755, KIF5C, KISS1, KLHDC7B, KLHL4, KRT33B, KRT7, KRT80, KYNU, L1CAM, LAPTM5, LCE2A, LCNL1, LDHD, LFNG, LGALS9, LIPC, LIPG, LIPH, LRRC15, LRRC43, LRRN4CL, LSP1, LSR, MAP2K6, MCOLN3, MDFI, MEDAG, MEI1, MEI4, MEOX1, MERTK, MEST, MFAP5, MGP, MMP11, MMP3, MPO, MPP2, MRM1, MSLN, MTSS1, MYBL1, MYCBPAP, MYO15B, MYOZ2, NAT16, NCEH1, NFAM1, NFIB, NKAPL, NKPD1, NLRP10, NPPB, NPR3, NPTX1, NR0B1, NR4A2, NR4A3, NRK, NSUN7, NTRK3, NUDT10, NXF3, NXPE1, OAS1, OAS2, OASL, OLFM2, OLR1, OMG, OR51E2, OSTN, OTUB2, OTULINL, OXTR, PADI1, PAK3, PALMD, PARD6B, PARP15, PATL2, PCDHGC4, PCSK9, PDK3, PDZD4, PHLDB2, PHYHIP, PIK3R3, PKD1L1, PLCXD2, PLGLB2, PLN, PLXNA2, POU3F2, PPARG, PPP1R14C, PROX1, PRR5L, PRXL2A, PSG1, PTBP3, PTGDR2, PTGDS, QPRT, RAB39B, RAPGEF4, RASGRP1, RASL12, REPS2, RGS11, RGS16, RHCE, RMND5A, RPS17, RRAGD, RSPO3, RTL3, RXFP1, S100A1, SAXO4, SCN4B, SCN7A, SERF1A, SERPINF2, SERPINI1, SERTAD4, SESN1, SGCD, SH2D4A, SHC2, SIGLEC15, SLC12A8, SLC13A3, SLC14A1, SLC16A14, SLC16A6, SLC16A8, SLC1A1, SLC30A3, SLC35F1, SLC39A10, SLC43A2, SLC52A1, SLC6A15, SLC6A6, SLC7A5, SLC8A3, SLCO2B1, SMIM1, SMIM13, SNORC, SORBS1, SORL1, SOX8, SPMAP2L, SRPK3, SRRM3, SSC4D, ST6GALNAC2, ST6GALNAC5, ST8SIA1, ST8SIA5, STON1, SULT1C4, SULT4A1, SUSD4, TACR1, TAP2, TCF7, TDO2, TFEC, TGFBR3L, THEMIS2, TIMP4, TLR7, TMEM100, TMEM156, TMEM178B, TMEM273, TMEM59L, TNC, TNFAIP6, TSGA10, TSPAN1, TTC39A, TTYH1, TUBA4A, TXLNB, TXNIP, TYRP1, UGCG, UHMK1, UNC5C, VLDLR, VSTM2L, WAS, WFIKKN2, WNT2, ZBTB32, ZDHHC11, ZNF185, ZNF438, ZNF560, ZNF711, ZNF843
